Paper: PMC3913756
Gene lists read by software from the paper's tables and supplementary files (Rummagene). Names were converted to human gene symbols, whatever the organism studied; row order is not kept.

Column: pone.0088090.s001.docx-0-Symbol
Caption: from other bacterial cyclophilins and formed a clade of actinobacterial-specific cyclophilins (Figure S1 in **File S1**)  Figures S1–S5 and Table S1 and S2. Figure S1. Clade details of M. tuberculosis and E. coli PpiA and PpiB. The phylogram revealed unique positioning of M. tuberculosis PpiA in an actino-eukaryotic clade. The M. tuberculosis PpiB was also similarly placed in an actinobacterial clade while both E. coli PpiA and PpiB were grouped within a distinct prokaryotic cyclophilin clade. Figure S2. Phylogeny of M. tuberculosis PpiA. Several outgroupings was performed in the corresponding CONSENSE tree file of Fig. 2. However, in no resultant tree M. tuberculosis PpiA was grouped with prokaryotic clusters. Even in the phylogram shown above, M. tuberculosis PpiA is placed in an entirely different clade as that of the prokaryotic cyclophilins. (Colors used as in Fig. 2). Figure S3. Schematic diagram of two hybrid library screen. Fig. S3A: The process involved in BacterioMatch two hybrid library screening. Fig. S3B: The details in the screening of PpiA interaction with inhibitor and positive controls. Figure S4. Interaction of PpiA with M. tuberculosis Ef-Tu (Tuf) and human Tau (MAPT) protein. Fig. S4A. Individual lanes showing purified Ef-Tu and PpiA (two right panels) and interaction of Ef-Tu and ppiA showing bands in the top regions (two extreme left panels). Fig. S4B. Blot developed with Anti-Tau antibody (Abcam) showing presence of Tau protein in macrophage (ThP1) cell lysate and PpiA pull-down interaction. Figure S5. STRING interaction network of substrates identified in two-hybrid screening. The display shows the interconnectivity of most of the substrates of M. tuberculosis PpiA from the host protein repertoire. Table S1. The host substrates of M. tuberculosis PpiA has been implicated in various pathological conditions and the expression level of PpiA interacting partners has been shown to be altered in different diseases including tuberculosis. (Source: literature search, databases like Gene expression Atlas, GeneCards, RefGene, OMIM, BioGRID, STRING). Table S2. Cell lines in which lysates pull-down interaction between purified M. tuberculosis PpiA and human substrates were identified.(DOCX)  Click here for additional data file
Genes (14): GANAB ATP6V0E1 SFTPC SFTPB LY6E KXD1 CD74 STING1 FTH1 TPCN1 LCN2 IFITM1 PTK2B EEF1A1
